Paper: PMC8247293
Gene lists read by software from the paper's tables and supplementary files (Rummagene). Names were converted to human gene symbols, whatever the organism studied; row order is not kept.

Column: JIMD-44-618-s001.docx-0-Gene_name
Caption: The time points of each analysis are summarized in Figure S**1**  Appendix S1: Supplementary Information  Click here for additional data file
Genes (7): CYP3A4, OTC, ALB, ARG1, GAPDH, ABCC2, UGT1A1
